Paper: PMC5464343
Source: Rummagene, which extracts columns of genes from supplementary tables. Genes are given as human symbols even where the study used another organism, and not in the table's order.

Column: PRP2-5-e00314.nxml--Wild_type_CYP450_or_variant
Genes (7): CYP1A2, CYP2C19, CYP2C8, CYP2C9, CYP2D6, CYP3A4, CYP3A5
